Paper: PMC12147895
Gene lists read by software from the paper's tables and supplementary files (Rummagene). Names were converted to human gene symbols, whatever the organism studied; row order is not kept.

Column: mmc3.xlsx-Sheet1-Table_S2_Immune_related_gene_signatures_related_to_Figure_5
Genes (5): CD247 CD3D CD3G CD3E CD6

Column: mmc3.xlsx-Sheet1-Unnamed_2
Genes (5): NKG7 GZMB PRF1 GZMA GZMH

Column: mmc3.xlsx-Sheet1-Unnamed_4
Genes (6): COL1A2 PDGFRB FAP COL1A1 ACTA2 POSTN

Column: mmc3.xlsx-Sheet1-Unnamed_6
Genes (7): MX1 OAS3 BST2 OASL MX2 OAS1 ISG15

Column: mmc3.xlsx-Sheet1-Unnamed_7
Genes (5): PLK1 MKI67 BUB1 E2F1 MYBL2

Column: mmc3.xlsx-Sheet1-Unnamed_9
Genes (7): HLA-B HLA-A HLA-E MR1 HLA-F HLA-G HLA-C

Column: mmc3.xlsx-Sheet1-Unnamed_10
Genes (7): CD74 HLA-DMA HLA-DOB HLA-DMB HLA-DPB1 HLA-DPA1 HLA-DOA

Column: mmc3.xlsx-Sheet1-Unnamed_11
Genes (12): PTGS1 MS4A2 GATA2 HDC CMA1 PRG2 TPSAB1 CTSG CPA3 KIT CEACAM8 TAL1

Column: mmc3.xlsx-Sheet1-Unnamed_12
Genes (8): ARG1 CD34 ANPEP ITGAM TGFB1 FUT4 IL10 CD33

Column: mmc3.xlsx-Sheet1-Unnamed_13
Genes (6): TIGIT LAG3 CD276 CD274 PDCD1LG2 CD8A

Column: mmc3.xlsx-Sheet1-Unnamed_14
Genes (5): CD8B GZMA GZMB PRF1 CD8A

Column: mmc3.xlsx-Sheet1-Unnamed_15
Genes (15): ELN FN1 COL3A1 COL1A2 LGALS9 LAMA3 LAMC2 VTN LAMB3 COL1A1 LGALS7 COL11A1 TNC COL5A1 COL4A1

Column: mmc3.xlsx-Sheet1-Unnamed_16
Genes (10): CDH5 CLEC14A MMRN1 NOS3 FLT1 VCAM1 KDR MMRN2 VWF ENG

Column: mmc3.xlsx-Sheet1-Unnamed_17
Genes (9): HAVCR2 VSIR PDCD1LG2 CD274 TIGIT PDCD1 CTLA4 BTLA LAG3

Column: mmc3.xlsx-Sheet1-Unnamed_18
Genes (13): CD28 TNFSF4 CD70 ICOS CD86 CD40LG CD80 CD83 CD40 TNFRSF9 CD27 ICOSLG TNFSF9

Column: mmc3.xlsx-Sheet1-Unnamed_19
Genes (11): LAMP3 CD40 CCL19 CCL22 CD86 CD83 CCL8 CD80 CCR7 FSCN1 CCL17

Column: mmc3.xlsx-Sheet1-Unnamed_20
Genes (20): CD160 KLRD1 KLRF1 NKG7 IL18RAP GZMB CD244 KIR2DL4 KLRB1 GZMH GZMA XCL2 CTSW NCR1 PRF1 KLRC3 IL2RB XCL1 KLRK1 FASLG

Column: mmc3.xlsx-Sheet1-Unnamed_21
Genes (48): CDKN2D LGALS3 YWHAQ GZMK RAP2B RIPOR2 TSC22D3 MCUB ISG20 DSTN RASGRP2 FGFBP2 S1PR4 C16orf54 GIMAP1 CYTH1 TNFAIP3 UBE2F SH3BP5 PHACTR2 DUSP2 SPOCK2 SAMHD1 NOSIP KLF2 FCMR LYAR VSIR GPR155 ADD3 GIMAP4 RAB29 P2RY8 RASA3 LITAF IL7R LTB STK38 CDC25B TRADD SLCO3A1 SAMD3 CDC42SE1 CD55 BIN1 PPP2R5C PXN TCF7

Column: mmc3.xlsx-Sheet1-Unnamed_22
Genes (39): LBH CORO1B CTSB GALM ENTPD1 TOX MAF STING1 LIMS1 CCDC50 BATF TIGIT ITGAL IGFLR1 PDCD1 AHI1 PCED1B SECISBP2L MIS18BP1 ADI1 ADGRG1 PPT1 BACC1 HMOX1 IFNG ELMO1 LAG3 TNFRSF18 MYL6B CD4 CXCL13 MAL DUSP4 YPEL2 NMB SLA ETV7 CXCR6 ACP5

Column: mmc3.xlsx-Sheet1-Unnamed_23
Genes (236): EIF4A1 PDIA4 MTG1 PHPT1 CD27 ISG15 ASB2 XAB2 ACTA2 OXNAD1 ECH1 PPM1M TADA3 CCDC85B NKG7 C14orf119 BACC1 RASAL3 VAMP5 TRIM21 BTN3A2 HLA-DRB1 NEK1 STXBP2 EFHD2 JAML CTSW PDHB SDHA PIN4 TMEM204 APOBEC3G HLA-DPB1 PTMS CALHM2 MYO1G PRF1 CD9 ERN1 PLPP1 CDC25B GATA3 MPST HADHB MCM5 GRAP2 ACO2 MGAT1 FKBP1A CAPG TSG101 GPR68 HCST PLEKHF1 LCP2 BST2 STAM DYNLL1 ASF1A TIGIT PRDX3 GIMAP6 YPEL2 HLA-DRB5 ITGA1 NDUFA13 SASH3 IL2RB DAXX TNFRSF1A CAT MRFAP1L1 ITGAE PLSCR1 TNFRSF1B GNLY CST7 CD82 MANF GPR25 SLFN5 IGFLR1 MAST4 AIP ARRDC1 MT1F ILK UCP2 SLAMF1 GZMB HMOX1 SYTL3 ITGB7 LAG3 MOB3A SNAP23 IFI6 ADGRG1 CUEDC2 IL16 SAMSN1 SKA2 EEF1G EIF4EBP1 PTTG1 HLA-DPA1 CALM3 FIBP RBPJ APOBEC3C RHOC NME2 IL4R PLEKHA1 TESPA1 HSBP1 SH3BP1 SYNGR2 APEH GZMA PDIA6 CCL5 CDK2AP2 CD70 LAYN NLRC3 CCND2 GSDMD SLC1A4 LPCAT4 COMMD8 KLRB1 TSEN54 SIT1 ORAI3 DNPH1 PCED1B TSPAN14 ATP10D HOPX THEMIS NSMCE1 CARD16 MAP4K1 NELL2 ABTB1 PDCD1 CD8B CD2BP2 PLEKHO1 SMC4 ACP5 TOX C22orf39 CTSC TMEM14A CCS HTRA1 IL27RA ARHGAP9 ARL6IP1 ARPC1B LMO4 GOLGA8B ALOX5AP CXCL13 CXCR6 FAAP20 MLEC CD8A LSM2 RAB27A GNPTAB CTNNB1 ABI3 ENTPD1 CD63 NDFIP2 HM13 ARL3 TAP1 CLIC3 CCM2 NCF4 LRRN3 PTPRCAP IFI35 CAPN1 SLA2 ZGPAT CRIP1 GLO1 POLR3GL ITGAL ID2 CCL4 HDLBP TRAF3IP3 SLF1 PTPN6 GIMAP1 SP140 GRINA LBH PCID2 C12orf75 ITGB1 HMGN3 MYO1F NUDT5 CHST12 DUSP4 DAPK2 CASP1 PLAAT3 AKNA CALCOCO2 TNFSF10 GSTO1 MRPL16 HLA-DMA CSNK2B CD3G MIS18BP1 GALNT2 RBM4 CCPG1 ETFB CCDC69 SUSD3 LYST ACAA2 PYCARD TBC1D10C KIR2DL4 CARS1

Column: mmc3.xlsx-Sheet1-Unnamed_24
Genes (62): BCL2L11 CTSW LTA CCL1 PRF1 TYROBP SDC4 KIR2DL4 CRTAM REL RILPL2 SLAMF7 ZFP36L1 TNFRSF18 IER3 RGCC PHLDA1 PIM3 RGS16 ZBED2 CCL4 FASLG TAGAP KLRD1 XCL2 DUSP4 MB IFNG IL13 DUSP2 EGR2 NKG7 TNF TIGIT MATK CCL3 HOPX ICAM1 BIRC3 SLC7A5 SFXN1 NAMPT CSF1 NFKBIA IGF2R UBE2F PLEK CSF2 CREM TNFRSF9 XCL1 PTPN7 STARD4 CCL3L1 NCAM1 FCGR3A SRGN CD82 IGFLR1 GNLY CCL4L2 GZMB

Column: mmc3.xlsx-Sheet1-Unnamed_25
Genes (23): MLH1 RPA2 RFC2 RPA4 RFC5 POLD2 RPA1 PMS2 MSH2 POLD1 LIG1 RFC4 PCNA MSH6 RFC1 POLD4 EXO1 RFC3 MLH3 RPA3 SSBP1 MSH3 POLD3

Column: mmc3.xlsx-Sheet1-Unnamed_26
Genes (92): PIK3CA HRAS MALT1 PDK1 PIK3R3 CBLB IKBKG NFAT5 IL5 CD247 PAK2 JUN KRAS PPP3CB BCL10 CD8B IL4 CARD11 CDC42 PIK3CB NCK2 PIK3R2 TEC PLCG1 MAP3K14 PPP3CA NCK1 CTLA4 LCP2 ICOS FYN FOS PIK3CD ZAP70 NFATC3 PIK3R5 NFKBIE PIK3CG AKT3 CD3D NRAS CBL CD4 GRB2 PPP3CC VAV1 IL2 SOS2 NFATC4 CBLC PPP3R1 PTPRC LCK ITK CHP2 CHUK VAV3 CSF2 PAK3 PTPN6 PPP3R2 SOS1 NFKBIA PDCD1 NFKBIB MAP3K8 PAK6 IFNG IL10 RHOA NFATC2 RELA CD28 NFATC1 CD3G PAK4 TNF IKBKB AKT2 PRKCQ CD8A CD3E RASGRP1 AKT1 CD40LG VAV2 CDK4 NFKB1 PIK3R1 GRAP2 PAK1 LAT

Column: mmc3.xlsx-Sheet1-Unnamed_27
Genes (64): NFATC4 RAC3 NFKBIE PIK3CB JUN IKBKB IFITM1 PIK3R5 LYN VAV3 PPP3CB PTPN6 CHUK NRAS CD79A PPP3CA MALT1 CD19 RASGRP3 PRKCB RAC1 PPP3R2 PIK3R2 PIK3CA NFKB1 NFKBIB SYK CR2 NFATC2 FOS PLCG2 VAV2 CD22 INPP5D PIK3CG AKT2 VAV1 NFATC3 BTK FCGR2B RELA RAC2 NFATC1 PPP3CC PPP3R1 CHP2 LILRB3 CARD11 CD81 PIK3R3 PIK3CD HRAS CD79B KRAS CD72 NFAT5 AKT3 BLNK PIK3R1 AKT1 GSK3B NFKBIA IKBKG BCL10

Column: mmc3.xlsx-Sheet1-Unnamed_28
Genes (50): HLA-DRB1 CD83 MGLL RGS1 GPR157 POGLUT1 RAB9A GPX4 RASSF4 CCL17 TUBA1C CSF2RA SYNGR2 GPR183 ID2 ALDH2 TMSB10 NUB1 FSCN1 TXN DUSP5 IDO1 EBI3 TNFAIP2 CTSH BASP1 CCL19 CCR7 CD40 NCCRP1 DAPP1 LSP1 HLA-DPA1 MARCKS CCL22 GSTP1 HLA-DQB1 CD74 LAMP3 HLA-DPB1 PPA1 TYMP HLA-DQA1 HLA-DRA MARCKSL1 BIRC3 LGALS2 GRSF1 KIF2A CXCL9

Column: mmc3.xlsx-Sheet1-Unnamed_29
Genes (51): QPRT ABCC4 CALCRL CDR2L ZNF366 MAOA GPT PPP1R14A SH3BP4 TMIGD3 GALNT18 FCER1A RAB33A CMTM8 PARM1 GATM PDGFC ESPNL RRS1 STIM1 ALOX15 CCL17 DUOXA1 PALLD MOCOS ENTREP1 MS4A6A ITM2C MAP4K1 DHRS2 CD1A IL17RB CCL13 CCL23 F13A1 FOXQ1 SYT17 PON2 RAMP1 PCED1B RAB30 CCL18 RASAL1 RGS18 CD1E IPCEF1 STAB1 FABP4 RNASE1 CCL26 CRH
